Paper: PMC6916074
Source: Rummagene, which extracts columns of genes from supplementary tables. Genes are given as human symbols even where the study used another organism, and not in the table's order.

Column: 12864_2019_6363_MOESM7_ESM.docx-0-Gene
Caption: 10− 3 for each trait, resulting in a total of 60,644 SNPs for all 2**7**  Additional file 7: Table S3. The information on essential genes correlated with more than 3 traits
Genes (71): ACTL8, AIF1, AJAP1, ALDH2, APP, AUTS2, BRAP, BRD2, CACNA2D1, CCHCR1, CDH13, CDKAL1, CNTN4, CNTNAP2, CNTNAP4, CSMD1, CTNNA2, CTNND2, DAB1, DMRT2, DOCK4, DUSP10, EBF2, FTO, FXR2, GPC6, HLA-C, HLA-DRB1, IRF8, IRX1, ITGB3, ITPR1, KBTBD8, LMO4, LRP1B, LRP8, LRRC4C, MEOX2, MYL2, NAV3, NCK2, NDN, NEDD1, NETO1, NKX2-3, NPAS3, NTRK3, NUDT12, PDE4D, POLD3, POU5F1, PRKG1, PRKN, PSD3, PTPRU, RAPGEF2, RELN, RGS6, RGS7, RPH3A, SENP3, SKIC2, SLC39A11, SNX19, SOX5, SRGAP3, TBX3, TH, THSD7A, UNC5C, ZWINT

Column: 12864_2019_6363_MOESM8_ESM.docx-0-Genes
Caption: Among all the genome-wide variation SNPs, 4**8**  Additional file 8: Table S4. Twenty-nine SNPs (P < 1 × 10− 4) related to more than 3 traits were annotated in the HaploReg database
Genes (7): ALDH2, BRAP, CCDC63, CUX2, MYL2, SENP3, TNFSF13

Column: 12864_2019_6363_MOESM9_ESM.docx-0-Gene
Caption: found that 31 SNPs in 18 genes were in the GWAS catalogue (Additional file **9**)  Additional file 9: Table S5. The annotation of 31 (P < 1 × 10− 4) SNPs was associated with more than 1 trait
Genes (18): ABO, ALDH2, BRAP, BTNL2, CCDC63, CUX2, CYP19A1, FXR2, HECTD4, HMGCR, HSPA1L, LIPC, MTHFR, MYL2, RPL6, SENP3, SKIC2, TNFSF13
